Paper: PMC12686428 (part 2 of 10)
Source: Rummagene, which extracts columns of genes from supplementary tables. Genes are given as human symbols even where the study used another organism, and not in the table's order.

Column: 12276_2025_1573_MOESM2_ESM.xls-Supplementary_Table_8-Unnamed_6
Genes (2174): AAK1, ABRACL, ACAA2, ACADM, ACADVL, ACAP1, ACAT2, ACBD3, ACOT7, ACOT9, ACP1, ACP5, ACSL4, ACTB, ACTG1, ACTL6A, ACTN4, ACTR3, ACYP1, ADAM10, ADD3, ADGRE5, ADH5, ADI1, ADK, ADRM1, ADSL, AFTPH, AGFG1, AGTRAP, AHCYL1, AHI1, AHR, AHSA1, AIP, AK2, AK6, AKAP9, AKIP1, AKIRIN1, AKIRIN2, AKR1A1, AKR1B1, AKR7A2, ALDH3A2, ALG13, ALG5, ALKBH7, ALOX5AP, ALYREF, ANAPC11, ANAPC15, ANAPC16, ANKLE2, ANKRD10, ANKRD11, ANKRD37, ANP32A, ANP32B, ANP32E, ANTKMT, ANXA1, ANXA11, ANXA2, ANXA5, ANXA6, ANXA7, AP1S1, AP2M1, AP2S1, AP3M2, AP3S1, APLP2, APOBEC3C, ARAP2, AREG, ARF1, ARF3, ARF4, ARF5, ARF6, ARG2, ARGLU1, ARHGAP11A, ARHGDIA, ARHGDIB, ARHGEF1, ARID1B, ARID4B, ARID5A, ARID5B, ARL1, ARL4A, ARL4C, ARL5A, ARL6IP1, ARL6IP4, ARL6IP5, ARL6IP6, ARPC1B, ARPC2, ARPC3, ARPC4, ARPC5, ARPC5L, ARPP19, ASAP1, ASF1B, ASH1L, ASPM, ASXL1, ATAD2, ATAD5, ATF3, ATF7IP, ATG3, ATIC, ATM, ATOX1, ATP13A3, ATP1B3, ATP2A2, ATP5F1A, ATP5F1B, ATP5F1C, ATP5F1D, ATP5F1E, ATP5IF1, ATP5MC1, ATP5MC2, ATP5MC3, ATP5ME, ATP5MF, ATP5MG, ATP5MJ, ATP5MK, ATP5PB, ATP5PD, ATP5PF, ATP5PO, ATP6V0B, ATP6V0E1, ATP6V1E1, ATP6V1F, ATP6V1G1, ATPAF1, ATRX, ATXN1, ATXN10, AUP1, AURKA, AURKAIP1, AURKB, B2M, BABAM1, BACC1, BACH1, BAD, BAG3, BANF1, BARD1, BATF, BAX, BAZ1B, BBLN, BCAS2, BCL11B, BCL2L1, BCL2L11, BCL2L12, BDP1, BEX3, BHLHE40, BIN2, BIRC2, BIRC3, BIRC5, BLOC1S1, BLOC1S6, BNIP3L, BOLA3, BRCA1, BRCA2, BRD7, BRI3, BRIX1, BRK1, BSG, BST2, BTF3, BTF3L4, BTG1, BTG2, BTG3, BTLA, BTN3A2, BUB1, BUB3, BUD31, BZW2, C11orf58, C12orf57, C12orf75, C19orf53, C1D, C1QBP, C1orf122, C21orf58, CACYBP, CALM1, CALM2, CALM3, CALR, CALU, CAMK1, CAMTA1, CAP1, CAPNS1, CAPZA1, CAPZA2, CAPZB, CARD16, CARHSP1, CASK, CASP1, CASP8, CAST, CAVIN3, CBLB, CBX1, CBX3, CBX5, CCAR1, CCDC12, CCDC124, CCDC167, CCDC34, CCDC50, CCDC6, CCL4, CCL5, CCM2, CCNA2, CCNB1, CCNB2, CCND2, CCND3, CCNDBP1, CCNG2, CCNH, CCNI, CCR4, CCR7, CCR8, CCSER2, CCT2, CCT3, CCT4, CCT5, CCT6A, CCT7, CCT8, CCZ1, CD2, CD200, CD247, CD27, CD28, CD2BP2, CD320, CD3D, CD4, CD40LG, CD46, CD48, CD52, CD55, CD58, CD59, CD6, CD63, CD69, CD7, CD74, CD79B, CD81, CD82, CD83, CD84, CD96, CD99, CDC123, CDC20, CDC25B, CDC45, CDC5L, CDCA2, CDCA3, CDCA4, CDCA5, CDCA8, CDK1, CDK2AP2, CDK4, CDK6, CDKN1A, CDKN1B, CDKN2A, CDKN2C, CDKN3, CDR2, CDT1, CDV3, CEBPB, CEMIP2, CENPA, CENPE, CENPF, CENPH, CENPK, CENPM, CENPN, CENPU, CENPW, CENPX, CEP135, CEP152, CEP55, CEP57, CEP57L1, CFAP20, CFL1, CFLAR, CH25H, CHAF1A, CHCHD1, CHCHD2, CHCHD3, CHCHD5, CHEK1, CHMP1B, CHMP2A, CHMP2B, CHMP4A, CHMP5, CHN1, CHST11, CHST7, CHURC1, CIAO2A, CIAO2B, CIB1, CIP2A, CIRBP, CISD1, CISD2, CISD3, CKAP2, CKAP2L, CKAP5, CKLF, CKS1B, CKS2, CLEC2B, CLEC2D, CLIC1, CLIP1, CLK1, CLNS1A, CLSPN, CLTA, CLTB, CMAS, CMC2, CMSS1, CMTM6, CNBP, CNIH1, CNOT6L, CNPY2, CNTRL, COA3, COA4, COA6, COMMD1, COMMD3, COMMD4, COMMD7, COMT, COPB2, COPE, COPRS, COPS3, COPS5, COPS6, COPS9, COPZ1, CORO1A, CORO1B, COTL1, COX16, COX17, COX20, COX4I1, COX5A, COX5B, COX6A1, COX6B1, COX6C, COX7A2, COX7A2L, COX7B, COX7C, COX8A, COXFA4, CPM, CPNE2, CPSF6, CRADD, CREB3L2, CREM, CRIP1, CRYBG1, CSGALNACT2, CSK, CSNK1A1, CSNK1G3, CSNK2B, CSRNP1, CST7, CTCF, CTDNEP1, CTLA4, CTNNAL1, CTNNB1, CTSC, CTSZ, CTTNBP2NL, CUEDC2, CUL3, CUL9, CUTA, CWC15, CXCL13, CXCR3, CXCR4, CXCR6, CYB5A, CYB5B, CYBA, CYBC1, CYC1, CYCS, CYFIP2, CYRIB, CYSLTR1, CYTIP, DAD1, DAPP1, DARS1, DBI, DBNL, DCAF13, DCAF7, DCK, DCPS, DCTN2, DCTN3, DCTN6, DCTPP1, DCXR, DDB2, DDHD1, DDOST, DDT, DDX11, DDX17, DDX21, DDX39A, DDX3Y, DDX46, DDX49, DECR1, DEK, DENR, DESI1, DGKE, DGKH, DGUOK, DHFR, DHPS, DHRS4, DIAPH3, DKC1, DLGAP5, DMAC1, DNAJA1, DNAJA2, DNAJB14, DNAJB9, DNAJC15, DNAJC21, DNAJC7, DNAJC8, DNAJC9, DNMT1, DNPH1, DOCK2, DOK2, DPM2, DPP3, DPY30, DPYSL2, DR1, DTL, DTYMK, DUSP10, DUSP16, DUSP2, DUSP23, DUSP4, DUSP5, DUT, DYNC1H1, DYNC1I2, DYNLL1, DYNLL2, DYNLRB1, DYNLT2B, E2F1, EAPP, EBNA1BP2, EBP, ECH1, ECHDC1, ECHS1, ECI1, EDF1, EED, EEF1A1, EEF1B2, EEF1D, EEF1E1, EEF1G, EEF2, EFHD2, EID1, EIF1, EIF2AK1, EIF2S1, EIF2S2, EIF3A, EIF3B, EIF3E, EIF3F, EIF3H, EIF3I, EIF3J, EIF3K, EIF3L, EIF4A1, EIF4A3, EIF4B, EIF4E, EIF4EBP1, EIF5, EIF5A, EIF6, ELAVL1, ELF1, ELL2, ELMO1, ELOB, ELOC, EMB, EMC6, EMC7, EMC9, EML2, EML4, EMP3, ENO1, ENSA, ENTPD1, EPB41, EPC1, EPRS1, EPSTI1, ERG28, ERH, ERI1, ERN1, ESCO2, ETF1, ETFA, ETFB, ETHE1, ETS1, ETV7, EXOSC8, EZH2, EZR, F5, FABP5, FAF1, FAM107B, FAM110A, FAM111A, FAM111B, FAM174C, FAM177A1, FAM89B, FANCA, FANCD2, FANCI, FANK1, FARS2, FAS, FAU, FBL, FBXO34, FBXO5, FBXW5, FCMR, FCRL3, FDFT1, FDPS, FEN1, FERMT3, FH, FIBP, FIGNL1, FIS1, FKBP11, FKBP1A, FKBP3, FKBP4, FKBP5, FKBP8, FLNA, FNBP4, FOS, FOSB, FOSL2, FOXM1, FOXN2, FOXN3, FOXO1, FOXP1, FOXP3, FRG1, FRMD4B, FTH1, FTL, FUBP1, FUCA2, FXR1, FXYD5, FYB1, G3BP2, GABARAP, GABARAPL1, GABARAPL2, GABPB1, GADD45A, GADD45G, GADD45GIP1, GALM, GALNT1, GAPDH, GART, GATA3, GBP1, GBP2, GBP4, GBP5, GCHFR, GCNT1, GDI2, GEM, GET3, GFUS, GGCT, GGH, GGNBP2, GHITM, GIMAP7, GINS2, GK, GLCCI1, GLIPR1, GLO1, GLRX, GLRX3, GLRX5, GMFG, GMNN, GMPS, GNA15, GNAI2, GNAS, GNB1, GNB2, GNG10, GNG2, GNG5, GNPTAB, GOLGA4, GOLGB1, GOT2, GPAA1, GPI, GPR171, GPR183, GPR65, GPRIN3, GPX4, GRB2, GRSF1, GSPT1, GSS, GSTO1, GSTP1, GTF2A2, GTF2B, GTF2H5, GTF3A, GTF3C6, GTSE1, GUK1, GUSB, GYPC, GZMA, GZMK, GZMM, H1-10, H1-2, H1-3, H1-4, H1-5, H2AC11, H2AC20, H2AX, H2AZ1, H2AZ2, H3-3A, H3-3B, H3C4, H4C3, HACD1, HACD3, HADH, HADHA, HADHB, HAT1, HAUS1, HAUS4, HAVCR2, HBP1, HBS1L, HCST, HDAC1, HDAC2, HDDC2, HDGF, HDIP1, HEBP2, HELLS, HERC5, HERPUD1, HIKESHI, HINT1, HINT2, HIRIP3, HIVEP1, HJURP, HLA-A, HLA-B, HLA-C, HLA-DMA, HLA-DPA1, HLA-DPB1, HLA-DQA1, HLA-DQA2, HLA-DQB1, HLA-DRA, HLA-DRB1, HMGA1, HMGB1, HMGB2, HMGB3, HMGN1, HMGN2, HMGN3, HMMR, HNRNPA0, HNRNPA1, HNRNPA2B1, HNRNPA3, HNRNPAB, HNRNPC, HNRNPD, HNRNPF, HNRNPH3, HNRNPK, HNRNPLL, HNRNPM, HNRNPR, HNRNPU, HP1BP3, HPF1, HPGD, HPRT1, HPSE, HRAS, HSBP1, HSD17B10, HSP90AA1, HSP90AB1, HSP90B1, HSPA1A, HSPA1B, HSPA4, HSPA5, HSPA6, HSPA8, HSPB1, HSPD1, HSPE1, HSPH1, HTATIP2, HTATSF1, HTRA2, HUWE1, IAH1, ICA1, ICAM3, ICOS, ID3, IDH2, IDH3G, IDI1, IER2, IER3IP1, IFI16, IFI27L1, IFI27L2, IFI35, IFI6, IFITM2, IFNAR2, IFNGR1, IFT25, IGFL2, IGFLR1, IKBIP, IKZF1, IKZF2, IKZF3, IKZF4, IL10RA, IL10RB, IL12RB2, IL1R1, IL1R2, IL21R, IL2RA, IL2RB, IL2RG, IL32, IL6ST, IL7R, ILF2, ILF3, ILK, IMMT, IMP4, IMPDH2, ING3, INPP1, INPP5F, IPCEF1, IQGAP1, IRF1, IRF2BP2, IRF4, IRS2, ISCA1, ISCU, ISG15, ISG20, ISOC1, ITGA4, ITGAE, ITGB1, ITGB1BP1, ITGB3BP, ITM2A, ITPA, ITPKB, ITPR1, JAK1, JARID2, JMJD6, JMY, JOSD2, JPT1, JTB, JUN, JUNB, JUND, KAT6B, KCNN4, KDELR2, KDM5A, KDM5B, KDM6B, KGD4, KHDRBS1, KIF11, KIF14, KIF15, KIF20B, KIF22, KIF23, KIF2C, KIF4A, KIF5B, KIFC1, KLF2, KLF3, KLRB1, KMT2A, KNL1, KPNA2, KPNB1, KRT10, LAGE3, LAIR2, LAMTOR1, LAMTOR2, LAMTOR4, LAMTOR5, LAP3, LAPTM4A, LAPTM4B, LARP7, LAT, LAYN, LBH, LBR, LCK, LCP1, LDHA, LDHB, LEF1, LEO1, LEPROT, LEPROTL1, LGALS1, LGALS3, LIG1, LIMA1, LIMS1, LITAF, LLPH, LMAN1, LMAN2, LMCD1, LMNA, LMNB1, LMNB2, LRPAP1, LRR1, LRRC59, LRRFIP1, LRRFIP2, LSM1, LSM2, LSM3, LSM4, LSM5, LSM6, LSM7, LSM8, LSP1, LST1, LTA, LTAP1, LTB, LUC7L2, LY6E, LYAR, LYPLA1, LYRM4, LYST, MACROH2A1, MAD2L1, MAD2L2, MAF, MAGEH1, MAGOH, MAGOHB, MAL, MALT1, MAN1A2, MANF, MAP1LC3A, MAP1LC3B, MAP2K2, MAP2K3, MAP3K1, MAPKAPK3, MARCKSL1, MAST4, MASTL, MAT2B, MAZ, MBD2, MBIP, MBP, MCL1, MCM10, MCM2, MCM3, MCM4, MCM5, MCM6, MCM7, MCRIP1, MCTS1, MCUB, MCUR1, MDFIC, MDH1, MDH2, MEA1, MEAF6, MED8, MELK, MESD, METRNL, METTL26, METTL8, MFF, MGAT4A, MGAT4B, MGME1, MICOS10, MIDN, MIEN1, MIF, MIS18A, MIS18BP1, MKI67, MLEC, MLH1, MMADHC, MND1, MOB4, MORC3, MORF4L1, MPC1, MPC2, MPDU1, MPG, MPST, MRFAP1, MRPL11, MRPL12, MRPL13, MRPL14, MRPL15, MRPL16, MRPL17, MRPL18, MRPL19, MRPL20, MRPL21, MRPL22, MRPL23, MRPL27, MRPL28, MRPL3, MRPL32, MRPL33, MRPL34, MRPL36, MRPL37, MRPL38, MRPL4, MRPL40, MRPL41, MRPL42, MRPL44, MRPL47, MRPL51, MRPL52, MRPL54, MRPL55, MRPL57, MRPL58, MRPL9, MRPS10, MRPS11, MRPS12, MRPS15, MRPS16, MRPS18C, MRPS21, MRPS23, MRPS24, MRPS26, MRPS33, MRPS34, MRPS35, MRPS6, MRPS7, MRTO4, MSI2, MSN, MT-ATP6, MT-CO1, MT-CO2, MT-CO3, MT-CYB, MT-ND1, MT-ND2, MT-ND3, MT-ND4, MT-ND4L, MT-ND5, MT1E, MT2A, MTCH2, MTF2, MTHFD1, MTHFD2, MTHFS, MTLN, MTPN, MTX1, MX1, MXD3, MXD4, MYADM, MYBL2, MYCBP, MYCBP2, MYDGF, MYG1, MYL12A, MYL12B, MYL6, MYL6B, MYLIP, MYO1G, MZB1, MZT1, MZT2A, MZT2B, N4BP2L2, NAA10, NAA20, NAA38, NAB1, NABP1, NABP2, NACA, NAMPT, NANS, NAP1L1, NAP1L4, NASP, NBDY, NBN, NCAPD2, NCAPD3, NCAPG, NCAPG2, NCAPH, NCAPH2, NCF4, NCK2, NCOA3, NCOA7, NCOR2, NDC80, NDFIP1, NDFIP2, NDUFA1, NDUFA10, NDUFA11, NDUFA12, NDUFA13, NDUFA2, NDUFA3, NDUFA6, NDUFA7, NDUFA8, NDUFA9, NDUFAB1, NDUFAF3, NDUFAF8, NDUFB1, NDUFB10, NDUFB11, NDUFB2, NDUFB3, NDUFB4, NDUFB5, NDUFB6, NDUFB7, NDUFB8, NDUFC1, NDUFC2, NDUFS2, NDUFS3, NDUFS4, NDUFS5, NDUFS6, NDUFS7, NDUFS8, NDUFV1, NDUFV2, NEDD8, NEDD9, NELFE, NENF, NETO2, NFAT5, NFE2L2, NFE2L3, NFKB1, NFYB, NGRN, NHP2, NIBAN1, NICOL1, NINJ1, NIT2, NKTR, NMB, NME1, NME2, NME3, NOL7, NONO, NOP10, NOP53, NOP56, NOP58, NOSIP, NPM1, NR3C1, NR4A1, NR4A2, NRIP1, NRM, NSA2, NSD2, NSD3, NSMCE3, NT5C, NTAN1, NTHL1, NUBP2, NUCB2, NUCKS1, NUCLEOLIN, NUDC, NUDCD2, NUDT1, NUDT21, NUDT5, NUF2, NUFIP2, NUP37, NUSAP1, NUTF2, NXT1, OAS1, OAZ1, ODC1, ODF2L, OFD1, OLA1, OPTN, ORAI1, ORC6, ORMDL1, OSTC, OTUD5, OTULIN, OXCT1, OXNAD1, P2RY10, P4HB, PA2G4, PABPC1, PAFAH1B3, PAG1, PAICS, PAIP2, PAK2, PAPOLA, PAPSS1, PARD6G, PARK7, PARP1, PARP8, PARPBP, PARVB, PASK, PAXX, PBK, PBXIP1, PCBD1, PCBP1, PCLAF, PCM1, PCMT1, PCNA, PCNT, PDAP1, PDCD10, PDCD5, PDCD6, PDCL3, PDE4B, PDIA6, PDXK, PEBP1, PELI1, PER1, PET100, PEX2, PFDN2, PFDN4, PFDN5, PFDN6, PFKFB3, PFKL, PFKP, PFN1, PGAM1, PGK1, PGLS, PGM2L1, PGP, PHACTR2, PHB1, PHB2, PHF19, PHLDA1, PHPT1, PHTF2, PIH1D1, PIK3R1, PIM2, PIM3, PIN1, PKIA, PKM, PLAAT4, PLAC8, PLEKHJ1, PLEKHO1, PLGRKT, PLIN2, PLP2, PMAIP1, PMF1, PMM1, PMVK, PNISR, PNKD, PNN, PNP, PNRC1, POLD2, POLD3, POLD4, POLE4, POLR2E, POLR2F, POLR2G, POLR2H, POLR2I, POLR2J, POLR3K, POMP, POP4, POP5, POP7, POU2F2, PPA1, PPDPF, PPIA, PPIB, PPID, PPIF, PPIH, PPM1G, PPP1CA, PPP1CB, PPP1CC, PPP1R10, PPP1R12A, PPP1R14B, PPP1R15A, PPP1R7, PPP2CA, PPP4C, PPP4R2, PRC1, PRDM1, PRDM2, PRDX1, PRDX2, PRDX3, PRDX4, PRDX5, PRDX6, PRELID1, PRIM1, PRIM2, PRKACB, PRKDC, PRMT1, PRMT2, PRPF38B, PRPF40A, PRPSAP1, PRR13, PRRG4, PSAP, PSIP1, PSMA1, PSMA2, PSMA3, PSMA4, PSMA5, PSMA6, PSMA7, PSMB1, PSMB10, PSMB2, PSMB3, PSMB4, PSMB5, PSMB6, PSMB7, PSMB8, PSMB9, PSMC1, PSMC2, PSMC3, PSMC4, PSMC5, PSMC6, PSMD1, PSMD11, PSMD13, PSMD14, PSMD2, PSMD3, PSMD4, PSMD7, PSMD8, PSMD9, PSME1, PSME2, PSME3IP1, PSMF1, PSMG1, PSMG2, PSMG3, PTBP1, PTGER4, PTGES3, PTMA, PTMS, PTP4A2, PTP4A3, PTPMT1, PTPN1, PTPN22, PTPN6, PTPN7, PTPRC, PTRHD1, PTTG1, PUF60, PXK, PXMP2, PYCARD, PYURF, RAB10, RAB11A, RAB11FIP1, RAB27A, RAB2A, RAB33A, RAB5IF, RAB8A, RAB9A, RABL6, RAC1, RAC2, RACGAP1, RACK1, RAD18, RAD21, RAD23A, RAD23B, RAD51AP1, RAD51C, RALA, RALBP1, RALY, RAN, RANBP1, RANBP9, RANGAP1, RAP1A, RAPGEF6, RASGRP1, RBBP4, RBBP7, RBBP8, RBM17, RBM25, RBM3, RBM33, RBM39, RBM8A, RBPJ, RBX1, RCC2, RDX, RECQL, REL, RER1, RESF1, REXO2, RFC2, RFC4, RFTN1, RGCC, RGS1, RGS10, RGS2, RHBDD2, RHEB, RHOA, RHOC, RHOG, RHOH, RILPL2, RIPOR2, RMI2, RNASEH1, RNASEH2B, RNASEH2C, RNASEK, RNASET2, RNF115, RNF125, RNF145, RNF167, RNF181, RNF187, RNF19A, RNF213, RNPS1, ROMO1, RPA1, RPA2, RPA3, RPL10, RPL10A, RPL11, RPL12, RPL13, RPL13A, RPL14, RPL15, RPL17, RPL18, RPL18A, RPL19, RPL21, RPL22, RPL22L1, RPL23, RPL23A, RPL24, RPL26, RPL26L1, RPL27, RPL27A, RPL28, RPL29, RPL3, RPL30, RPL31, RPL32, RPL34, RPL35A, RPL36, RPL36A, RPL36AL, RPL37, RPL37A, RPL38, RPL39, RPL39L, RPL4, RPL41, RPL5, RPL6, RPL7, RPL7A, RPL7L1, RPL8, RPL9, RPLP0, RPLP1, RPLP2, RPN2, RPP30, RPS10, RPS11, RPS12, RPS13, RPS14, RPS15, RPS15A, RPS16, RPS17, RPS18, RPS19, RPS19BP1, RPS2, RPS20, RPS21, RPS23, RPS25, RPS26, RPS27, RPS27A, RPS27L, RPS28, RPS29, RPS3, RPS3A, RPS4X, RPS4Y1, RPS5, RPS6, RPS7, RPS8, RPS9, RPSA, RRM1, RRM2, RRP7A, RSBN1, RSBN1L, RSL24D1, RSRC1, RSRP1, RTCB, RTF2, RTKN2, RTN3, RTRAF, RUVBL1, RUVBL2, RYBP, S100A10, S100A11, S100A4, S100A6, S1PR4, SAC3D1, SAE1, SAMD1, SAMD9, SAMHD1, SAMSN1, SAP30, SAR1B, SARAF, SARNP, SAT1, SATB1, SBDS, SC5D, SCAND1, SCP2, SDC4, SDCBP, SDF2L1, SDF4, SDHA, SEC11A, SEC11C, SEC14L1, SEC61B, SEC61G, SELENOH, SELENOK, SELENOT, SELL, SELPLG, SEM1, SEPTIN6, SEPTIN7, SERBP1, SERF2, SERINC5, SERP1, SERPINB1, SERPINB9, SERPINE2, SERTAD1, SESN1, SESN3, SET, SF1, SF3B2, SF3B5, SF3B6, SFT2D1, SFXN1, SGO1, SGO2, SH2D1A, SH2D2A, SH3BGRL, SH3BGRL3, SH3BP1, SH3GLB1, SH3KBP1, SHCBP1, SHKBP1, SHMT2, SIAH2, SINHCAF, SIRPG, SIT1, SIVA1, SKA2, SKAP1, SKP1, SLA, SLAIN2, SLAMF1, SLBP, SLC16A1, SLC25A11, SLC25A3, SLC25A39, SLC25A5, SLC27A2, SLC2A3, SLC35F2, SLC3A2, SLC4A7, SLC5A3, SLC7A5, SLFN5, SLIRP, SLX9, SMAD7, SMAP2, SMARCA2, SMARCB1, SMARCC1, SMARCE1, SMC1A, SMC2, SMC3, SMC4, SMC5, SMCHD1, SMCO4, SMDT1, SMIM13, SMIM19, SMIM7, SMS, SNAPIN, SNF8, SNRNP25, SNRNP40, SNRNP70, SNRPA, SNRPA1, SNRPB, SNRPB2, SNRPC, SNRPD1, SNRPD3, SNRPE, SNRPF, SNRPG, SNU13, SNW1, SNX10, SNX17, SNX3, SNX5, SNX9, SOCS1, SOCS3, SOD1, SOD2, SON, SOX4, SPAG7, SPATS2L, SPC25, SPCS1, SPCS2, SPDL1, SPOCK2, SPTBN1, SPTY2D1, SQLE, SQOR, SQSTM1, SRA1, SREK1, SRGN, SRI, SRM, SRP14, SRP19, SRP72, SRP9, SRPK1, SRPK2, SRSF10, SRSF11, SRSF3, SRSF4, SRSF7, SRSF8, SRSF9, SS18L2, SSBP1, SSNA1, SSR3, SSRP1, ST13, STAM, STAT3, STING1, STIP1, STK17A, STK17B, STK24, STK4, STMN1, STOM, STOML2, STX11, SUB1, SUCLG1, SUGT1, SUMO1, SUMO2, SUMO3, SUPT16H, SURF4, SUZ12, SVBP, SYAP1, SYF2, SYNCRIP, SYNGR2, SYNRG, SYTL3, TACC3, TADA3, TAF10, TAF1D, TAGLN2, TALDO1, TANK, TAP1, TAPBP, TAX1BP1, TBC1D4, TBCA, TBCB, TCEA1, TCERG1, TCF19, TCF25, TCF7, TEDC1, TENT5C, TERF2IP, TESC, TEX30, TFDP1, TFRC, TGFB1, TGIF1, TGOLN2, TGS1, THADA, THOC6, THOC7, THRAP3, THYN1, TIAM1, TIFA, TIGIT, TIMM10, TIMM13, TIMM17A, TIMM8B, TIMMDC1, TIMP1, TIPARP, TIPRL, TK1, TKT, TLE4, TLK1, TLN1, TMA16, TMBIM4, TMBIM6, TMCO1, TMED3, TMED8, TMED9, TMEM106C, TMEM123, TMEM126A, TMEM14A, TMEM14B, TMEM14C, TMEM154, TMEM160, TMEM167A, TMEM208, TMEM238, TMEM243, TMEM256, TMEM258, TMEM50A, TMEM59, TMOD3, TMPO, TMSB10, TMSB4X, TMX1, TNFAIP3, TNFAIP8, TNFRSF18, TNFRSF1B, TNFRSF4, TNFRSF9, TNFSF10, TNFSF8, TNIK, TNIP1, TNIP2, TOB1, TOMM20, TOMM22, TOMM40, TOMM5, TOMM6, TOMM7, TOP1, TOP2A, TOPBP1, TOX, TOX2, TP53BP2, TP53INP1, TPGS2, TPI1, TPM3, TPM4, TPMT, TPR, TPRKB, TPT1, TPX2, TRA2A, TRAF3, TRAPPC1, TRAPPC2L, TRAPPC5, TRAT1, TRIB1, TRIM28, TRIM59, TRIR, TRMT112, TRNAU1AP, TROAP, TSG101, TSHZ2, TSLIG1, TSPAN13, TSPAN5, TSPO, TSPYL2, TTF2, TTK, TUBA1B, TUBA1C, TUBA4A, TUBB, TUBB2A, TUBB4B, TUFM, TULP4, TUT4, TWF2, TXLNA, TXN, TXN2, TXNDC12, TXNDC17, TXNIP, TXNL1, TXNL4A, TYMP, TYMS, U2SURP, UBA1, UBA2, UBA52, UBALD2, UBB, UBC, UBE2A, UBE2B, UBE2C, UBE2D2, UBE2D3, UBE2E3, UBE2H, UBE2I, UBE2J2, UBE2L3, UBE2L6, UBE2M, UBE2N, UBE2R2, UBE2S, UBE2T, UBE2V1, UBL5, UBXN4, UCHL3, UCHL5, UCP2, UFC1, UFD1, UGCG, UGP2, UPP1, UQCC2, UQCC3, UQCR10, UQCR11, UQCRB, UQCRC1, UQCRC2, UQCRFS1, UQCRH, UQCRQ, USP1, USP12, USP14, USP15, USP34, USP36, USP39, USP47, USP48, UTS2, UXT, VAMP5, VAMP8, VASP, VBP1, VCF1, VCP, VDAC1, VDAC2, VDAC3, VDR, VIM, VKORC1, VMA21, VMP1, VOPP1, VPS25, VPS28, VPS29, VRK1, WASF2, WASHC3, WDR1, WDR54, WDR74, WDR76, WDR83OS, WEE1, WHRN, WNK1, WSB1, WTAP, XBP1, XPO1, XRCC5, XRCC6, XRN2, YBX1, YEATS4, YIF1A, YIPF3, YIPF5, YME1L1, YPEL3, YPEL5, YWHAB, YWHAE, YWHAH, YWHAQ, YY1, ZBED2, ZBTB32, ZBTB38, ZC2HC1A, ZC3H12A, ZC3H12D, ZC3H7A, ZC3H8, ZCRB1, ZDHHC12, ZEB1, ZEB2, ZFAND2A, ZFAND5, ZFP36, ZFP36L2, ZFP91, ZMAT2, ZNF207, ZNF267, ZNF281, ZNF292, ZNF331, ZNF706, ZNF831, ZNHIT1, ZNRF1, ZNRF2, ZRANB2, ZWINT

Column: 12276_2025_1573_MOESM2_ESM.xls-Supplementary_Table_9-Unnamed_6
Genes (1577): ABCB1, ABRACL, ACAA2, ACAT2, ACOT7, ACP1, ACTB, ACTG1, ACTL6A, ACTR3, ACYP1, ADAM19, ADAR, ADH5, ADI1, ADRM1, AGFG1, AHI1, AHR, AHSA1, AIP, AKAP5, AKR1A1, AKR7A2, AKT1, ALOX5AP, ALYREF, ANAPC11, ANAPC15, ANKRD28, ANLN, ANP32A, ANP32B, ANP32E, ANXA1, ANXA2, ANXA5, ANXA6, AP1M1, AP1S1, AP1S2, AP2M1, AP2S1, AP3S1, APBB1IP, APOBEC3C, APOBEC3H, APOL6, AQP3, ARAP2, AREG, ARGLU1, ARHGAP11A, ARHGDIA, ARHGDIB, ARID5B, ARL2, ARL3, ARL4A, ARL4C, ARL6IP1, ARL6IP4, ARL6IP5, ARL6IP6, ARLN, ARPC1B, ARPC2, ARPC3, ARPC4, ARPC5, ARPC5L, ARPP19, ASF1B, ASPM, ATAD2, ATAD5, ATF3, ATG3, ATOX1, ATP1B3, ATP5F1A, ATP5F1B, ATP5F1C, ATP5F1D, ATP5IF1, ATP5MC1, ATP5MC2, ATP5MC3, ATP5ME, ATP5MF, ATP5MG, ATP5MJ, ATP5MK, ATP5PB, ATP5PD, ATP5PF, ATP5PO, ATP6V0B, ATP6V1F, AURKA, AURKAIP1, AURKB, BACC1, BAD, BAG3, BANF1, BARD1, BATF, BAX, BAZ1B, BBLN, BCL11B, BCL2, BCL2L11, BCL2L12, BHLHE40, BICDL1, BIN1, BIRC3, BIRC5, BLOC1S1, BLVRA, BOD1L1, BOLA3, BRCA1, BRCA2, BRD7, BRI3, BRK1, BSG, BST2, BTBD6, BTG1, BTG3, BTN3A2, BUB1, BUB1B, BUB3, BUD31, BZW1, C12orf75, C1QBP, CACYBP, CALCOCO2, CALM3, CALR, CAP1, CAPG, CAPZB, CARD16, CARHSP1, CARS1, CASP1, CAST, CBX1, CBX3, CBX5, CCDC107, CCDC124, CCDC167, CCDC34, CCL20, CCL3L1, CCL4, CCL4L2, CCL5, CCNA2, CCNB1, CCNB2, CCND2, CCNH, CCR6, CCT2, CCT3, CCT4, CCT5, CCT6A, CCT7, CCT8, CD164, CD2, CD27, CD320, CD3D, CD48, CD52, CD55, CD59, CD63, CD69, CD7, CD70, CD74, CD82, CD83, CD84, CD8A, CD8B, CD96, CDC123, CDC14A, CDC20, CDC25B, CDC42EP3, CDC5L, CDC6, CDCA2, CDCA3, CDCA4, CDCA5, CDCA7, CDCA8, CDK1, CDK2AP2, CDK4, CDK5RAP2, CDK6, CDKN1A, CDKN2A, CDKN2C, CDKN2D, CDKN3, CDT1, CDV3, CEBPB, CEBPD, CEMIP2, CENPA, CENPE, CENPF, CENPH, CENPK, CENPM, CENPN, CENPU, CENPW, CENPX, CEP152, CEP295, CEP55, CEP57, CEP78, CERK, CFL1, CFLAR, CGAS, CHAF1A, CHCHD1, CHCHD2, CHCHD5, CHD1, CHD4, CHEK1, CHMP2A, CHMP5, CHN1, CHORDC1, CIAO2A, CIAO2B, CIP2A, CISD1, CISD2, CISD3, CKAP2, CKAP2L, CKAP5, CKLF, CKS1B, CKS2, CLEC2B, CLEC2D, CLIC1, CLSPN, CLTA, CMAS, CMC1, CMTM6, CNIH1, CNTRL, COA3, COA6, COMMD3, COMMD4, COMMD7, COMMD8, COMTD1, COPE, COPRS, COPS3, COPZ1, CORO1A, CORO1B, COTL1, COX16, COX17, COX5A, COX5B, COX6A1, COX6B1, COX6C, COX7A2, COX7B, COX8A, COXFA4, CREBZF, CREM, CRIP1, CRTAM, CRYBG1, CSK, CSNK2B, CSRNP1, CST7, CTCF, CTLA4, CTNNAL1, CTSB, CTSC, CTSD, CTSH, CTSS, CTSW, CWC15, CXCL13, CXCR4, CXCR6, CYB5A, CYB5B, CYBC1, CYC1, CYTIP, DAD1, DARS1, DAZAP1, DBI, DBNL, DCAF7, DCP2, DCPS, DCTN2, DCTN3, DCTPP1, DCXR, DDB2, DDT, DDX21, DDX39A, DDX3X, DDX60, DDX60L, DECR1, DEDD2, DEK, DGUOK, DHFR, DHRS4, DIAPH1, DIAPH3, DLGAP5, DMAC1, DNAJA1, DNAJA4, DNAJB1, DNAJB4, DNAJC15, DNAJC21, DNAJC7, DNAJC8, DNAJC9, DNMT1, DNPH1, DOK2, DPM2, DPP4, DPY30, DRAP1, DSTN, DTL, DTYMK, DUSP1, DUSP16, DUSP2, DUSP23, DUSP4, DUSP5, DUT, DYNLL1, DYNLRB1, DYNLT1, DYNLT3, E2F1, EBNA1BP2, EBP, ECH1, ECHS1, ECI1, ECT2, EDF1, EED, EEF1A1, EEF1B2, EEF1E1, EEF1G, EFHD2, EHD1, EID1, EIF2AK2, EIF2S1, EIF2S2, EIF3A, EIF3E, EIF3I, EIF4A2, EIF4EBP1, EIF5, EIF5A, EIF6, ELAVL1, ELL2, ELOB, ELOC, EMC9, EML4, EMP3, ENO1, ENSA, ENTPD1, EPSTI1, ERH, ERN1, ESCO2, ETFB, ETHE1, EVI2A, EVL, EWSR1, EXOSC8, EXOSC9, EZH2, EZR, FABP5, FAF1, FAM107B, FAM111A, FAM111B, FAM177A1, FAM3C, FAM50A, FANCI, FBXO5, FDFT1, FDPS, FEN1, FIBP, FIS1, FKBP11, FKBP1A, FKBP3, FKBP4, FOS, FOSB, FOSL2, FOXM1, FRMD4B, FTH1, FXR1, FXYD5, FYB1, G3BP2, GABARAP, GABARAPL1, GADD45A, GADD45G, GADD45GIP1, GALM, GAPDH, GATA3, GBP1, GBP2, GBP4, GBP5, GCC2, GDI2, GEM, GET3, GFUS, GGCT, GIMAP4, GIMAP7, GINS2, GLO1, GLRX, GLRX3, GLRX5, GMFG, GMNN, GMPS, GNA15, GNAI2, GNAS, GNB1, GNB2, GNG5, GNLY, GOLGA4, GOLGB1, GPI, GPR171, GPR183, GPR65, GPX4, GSPT1, GSTK1, GSTO1, GSTP1, GTF2A2, GTF3C6, GTPBP4, GTSE1, GUSB, GYG1, GZMA, GZMB, GZMH, GZMK, GZMM, H1-10, H1-2, H1-3, H1-4, H1-5, H2AC11, H2AC16, H2AC20, H2AX, H2AZ1, H2AZ2, H3-3A, H3C2, H3C4, H4C3, HACD3, HADH, HADHA, HAT1, HAUS1, HAUS4, HAVCR2, HBP1, HCFC1R1, HDGF, HDIP1, HDLBP, HELLS, HERC5, HERPUD1, HIKESHI, HINT1, HINT2, HIPK1, HIRIP3, HJURP, HLA-A, HLA-DMA, HLA-DPA1, HLA-DPB1, HLA-DQA1, HLA-DQA2, HLA-DQB1, HLA-DRA, HLA-DRB1, HLA-E, HLA-F, HLTF, HMGA1, HMGB1, HMGB2, HMGB3, HMGN1, HMGN2, HMGN3, HMGXB4, HMMR, HNRNPA1, HNRNPA2B1, HNRNPA3, HNRNPAB, HNRNPC, HNRNPD, HNRNPF, HNRNPK, HNRNPM, HNRNPR, HNRNPUL1, HNRNPUL2, HOPX, HP1BP3, HPF1, HPGD, HPRT1, HRAS, HSBP1, HSD17B10, HSP90AA1, HSP90AB1, HSP90B1, HSPA1A, HSPA1B, HSPA4, HSPA6, HSPA8, HSPB1, HSPD1, HSPE1, HSPH1, HTATSF1, IAH1, ICOS, ID2, ID3, IDH2, IDH3B, IDH3G, IER2, IER3IP1, IER5, IER5L, IFI16, IFI27L1, IFI27L2, IFI35, IFI44, IFI44L, IFI6, IFIH1, IFIT1, IFIT2, IFIT3, IFITM1, IFITM2, IFNG, IFNGR1, IFT25, IGFLR1, IKZF1, IKZF3, IL2RB, IL2RG, IL4I1, IL6ST, IL7R, ILF2, ILF3, ILK, IMMT, IMPDH2, INTS6, IQGAP1, IRF7, IRF9, ISCA1, ISG15, ISG20, ITGA4, ITGAE, ITGB1, ITGB1BP1, ITGB2, ITGB3BP, ITM2A, ITM2B, IVNS1ABP, JAML, JPT1, JUND, KAT6B, KDM5B, KDM6B, KGD4, KHDRBS1, KHSRP, KIF11, KIF15, KIF20B, KIF22, KIF23, KIF2C, KIF5B, KIFC1, KLF2, KLRB1, KLRD1, KLRG1, KLRK1, KMT5A, KNL1, KPNA2, KPNB1, KRT10, LAG3, LAGE3, LAMTOR1, LAMTOR2, LAMTOR5, LAP3, LAYN, LBR, LCK, LCP2, LDHA, LDHB, LDLRAD4, LEPROTL1, LGALS1, LGALS3, LIG1, LIMA1, LIME1, LIMS1, LITAF, LMAN2, LMNA, LMNB1, LMNB2, LRR1, LRRC59, LRRFIP1, LSM2, LSM3, LSM4, LSM5, LSM6, LSM7, LSP1, LST1, LTB, LUC7L2, LUZP1, LY6E, LYST, MACROH2A1, MAD2L1, MAD2L2, MAF, MAFF, MAGOH, MAGOHB, MANF, MAP2K2, MAPRE2, MASTL, MAZ, MBD2, MCL1, MCM3, MCM4, MCM5, MCM6, MCM7, MCRIP1, MCTS1, MCUR1, MDFIC, MDH1, MDH2, MEA1, MELK, METRNL, MGAT4A, MGME1, MICOS10, MIEN1, MIF, MIS18BP1, MKI67, MKNK2, MND1, MPC1, MPC2, MPG, MPHOSPH8, MPST, MRPL11, MRPL12, MRPL13, MRPL14, MRPL16, MRPL17, MRPL18, MRPL20, MRPL21, MRPL22, MRPL23, MRPL27, MRPL28, MRPL34, MRPL37, MRPL4, MRPL42, MRPL47, MRPL51, MRPL52, MRPL54, MRPL57, MRPS11, MRPS12, MRPS15, MRPS16, MRPS21, MRPS24, MRPS26, MRPS34, MRPS6, MSH2, MSH6, MSI2, MSN, MT-CO2, MT-ND1, MT-ND2, MT-ND4, MT-ND5, MT1E, MT2A, MTCH2, MTF2, MTHFD1, MTHFD2, MX1, MX2, MXD3, MYADM, MYBL1, MYBL2, MYCBP, MYDGF, MYL12A, MYL12B, MYL6, MYL6B, MYO1G, MZT1, MZT2A, MZT2B, N4BP1, N4BP2L2, NAA10, NAA20, NAA38, NAB1, NACA, NAMPT, NAP1L1, NAP1L4, NASP, NBDY, NCAPD2, NCAPD3, NCAPG, NCAPG2, NCAPH, NCAPH2, NCOA7, NCOR2, NCR3, NDC80, NDFIP2, NDUFA1, NDUFA11, NDUFA12, NDUFA13, NDUFA2, NDUFA6, NDUFA7, NDUFA9, NDUFAB1, NDUFAF3, NDUFB1, NDUFB10, NDUFB11, NDUFB2, NDUFB3, NDUFB4, NDUFB6, NDUFB7, NDUFB8, NDUFC2, NDUFS2, NDUFS3, NDUFS4, NDUFS5, NDUFS6, NDUFS7, NDUFS8, NDUFV1, NDUFV2, NEDD8, NEDD9, NELFE, NENF, NEU1, NFATC2IP, NFE2L2, NFIL3, NFKB1, NFKB2, NFKBIA, NFKBIZ, NGRN, NHP2, NINJ1, NKG7, NKTR, NME1, NME2, NMI, NONO, NOP10, NOP56, NOP58, NOSIP, NPM1, NR3C1, NR4A3, NSD2, NSMCE3, NT5C, NT5C3A, NTAN1, NUB1, NUCB2, NUCKS1, NUDC, NUDCD2, NUDT1, NUDT21, NUDT5, NUF2, NUP37, NUSAP1, NUTF2, NXT1, OAS1, OAS2, OAS3, OASL, ODF2L, OGA, OLA1, ORC6, OSTF1, OXCT1, OXNAD1, P2RY10, P4HB, PA2G4, PABPC1, PAFAH1B3, PAG1, PAICS, PAPOLA, PARK7, PARP1, PARP14, PARP9, PBK, PBRM1, PBXIP1, PCBP1, PCBP2, PCLAF, PCMT1, PCNA, PCNT, PDAP1, PDCD1, PDCD10, PDCD4, PDCD5, PDCL3, PDE4B, PDE4D, PDIA6, PDS5A, PDS5B, PER1, PERP, PFDN2, PFKFB3, PFKL, PFN1, PGAM1, PGK1, PGLS, PGP, PHACTR2, PHB1, PHB2, PHF11, PHF19, PHLDA1, PHPT1, PHTF2, PIH1D1, PIK3IP1, PIK3R1, PIM1, PIM3, PIN1, PKM, PKMYT1, PLAAT4, PLGRKT, PLIN2, PLP2, PLSCR1, PMAIP1, PMF1, PMM1, PMVK, PNISR, PNKD, PNP, PNPT1, POLD2, POLD3, POLE4, POLR1F, POLR2E, POLR2G, POLR2H, POLR2I, POLR2J, POLR3K, POMP, POP7, PPA1, PPDPF, PPIA, PPIF, PPIH, PPM1G, PPM1K, PPP1CA, PPP1CB, PPP1CC, PPP1R10, PPP1R12A, PPP1R14B, PPP1R15A, PPP1R15B, PPP1R7, PPP4C, PRC1, PRDM1, PRDX1, PRDX2, PRDX3, PRDX5, PRDX6, PRELID1, PRF1, PRIM1, PRKDC, PRMT1, PRNP, PRPF40A, PRPSAP1, PRR5, PSIP1, PSMA1, PSMA2, PSMA3, PSMA4, PSMA5, PSMA6, PSMA7, PSMB1, PSMB10, PSMB2, PSMB3, PSMB4, PSMB5, PSMB6, PSMB7, PSMB8, PSMB9, PSMC1, PSMC2, PSMC3, PSMC4, PSMC5, PSMD1, PSMD11, PSMD13, PSMD14, PSMD2, PSMD4, PSMD7, PSMD8, PSMD9, PSME1, PSME2, PSME3IP1, PSMG2, PSMG3, PTBP1, PTGES3, PTMA, PTMS, PTPN1, PTPN18, PTPN22, PTPRA, PTPRC, PTTG1, PUF60, PYHIN1, RAB11A, RAB11FIP1, RAB27A, RAB5C, RAB5IF, RAB7A, RAB8A, RABL6, RAC1, RAC2, RACGAP1, RAD21, RAD23A, RAD51AP1, RAD51C, RALA, RALY, RAN, RANBP1, RANGAP1, RAPGEF6, RASGEF1B, RASGRP1, RBBP4, RBBP7, RBBP8, RBCK1, RBM17, RBM3, RBM38, RBM39, RBMS1, RBPJ, RBX1, RCC2, RDX, RECQL, REL, RELB, RER1, RESF1, RFC1, RFC2, RFC4, RGCC, RGS1, RGS10, RGS16, RGS2, RHEB, RHOA, RHOB, RHOC, RHOH, RIF1, RNASEH2B, RNASEH2C, RNASEK, RNASET2, RNF125, RNF167, RNF187, RNF19A, RNF213, RNPS1, RORA, RPA1, RPA2, RPA3, RPL10, RPL10A, RPL11, RPL12, RPL13, RPL14, RPL15, RPL17, RPL18, RPL18A, RPL19, RPL21, RPL22, RPL22L1, RPL23, RPL26L1, RPL29, RPL3, RPL30, RPL31, RPL32, RPL34, RPL35, RPL36A, RPL37, RPL39L, RPL4, RPL5, RPL6, RPL7, RPL7L1, RPL8, RPL9, RPLP0, RPLP1, RPLP2, RPN2, RPS10, RPS12, RPS13, RPS16, RPS17, RPS18, RPS19, RPS19BP1, RPS20, RPS23, RPS27A, RPS27L, RPS3A, RPS4X, RPS5, RPS6, RPS6KA3, RPS8, RPSA, RRM1, RRM2, RRP7A, RSAD2, RSRC1, RSRP1, RTF2, RTN3, RTRAF, RUVBL1, S100A10, S100A11, S100A4, S100A6, SAC3D1, SAE1, SAMD1, SAMD9, SAMD9L, SAMHD1, SAMSN1, SAP30, SARAF, SARNP, SAT1, SATB1, SC5D, SCAND1, SCCPDH, SDF2L1, SEC11A, SEC11C, SEC14L1, SEC61B, SEC61G, SELENOH, SELENOW, SEM1, SEPTIN11, SERBP1, SERF2, SERP1, SERPINB1, SERPINB9, SERPINH1, SET, SF3B2, SF3B5, SF3B6, SFXN1, SGO1, SGO2, SH2D1A, SH3BGRL3, SH3GLB2, SHCBP1, SHFL, SHMT2, SIRPG, SIVA1, SKA2, SKIL, SLBP, SLC25A11, SLC25A3, SLC25A39, SLC25A5, SLC2A3, SLC3A2, SLC4A7, SLC5A3, SLC7A5, SLFN5, SLIRP, SLU7, SMARCB1, SMARCE1, SMC1A, SMC2, SMC3, SMC4, SMCHD1, SMS, SNF8, SNRNP25, SNRNP40, SNRPA, SNRPA1, SNRPB, SNRPC, SNRPD1, SNRPD3, SNRPE, SNRPF, SNRPG, SNW1, SNX10, SNX3, SNX5, SNX6, SNX9, SOCS3, SOD1, SP100, SP110, SP140, SPATS2L, SPC25, SPCS2, SPOCK2, SPTBN1, SPTY2D1, SQLE, SQOR, SQSTM1, SRA1, SRGAP3, SRGN, SRI, SRM, SRP14, SRP9, SRPK1, SRSF10, SRSF3, SRSF4, SRSF7, SRSF9, SSBP1, SSNA1, SSR3, SSRP1, ST13, STAM, STAT1, STAT3, STAT4, STIP1, STK24, STK4, STMN1, STMP1, STOML2, SUB1, SUCLG1, SUMO1, SUMO2, SUMO3, SUPT16H, SUZ12, SYAP1, SYNE1, SYNJ2, SYTL2, TACC3, TADA3, TAF15, TAGAP, TAGLN2, TALDO1, TANK, TAP1, TBC1D4, TBCB, TBL1XR1, TCERG1, TCF19, TEDC1, TENT5C, TESC, TEX30, TFDP1, TGFB1, THOC7, THRAP3, TIFA, TIGIT, TIMM10, TIMM13, TIMM17A, TIMM8B, TIPRL, TK1, TKT, TLE1, TLE5, TLN1, TMBIM6, TMED9, TMEM106C, TMEM107, TMEM109, TMEM123, TMEM14A, TMEM14B, TMEM14C, TMEM160, TMEM167A, TMEM18, TMEM238, TMEM258, TMIGD2, TMPO, TMSB10, TMSB4X, TMUB1, TNFAIP3, TNFAIP8, TNFRSF18, TNFRSF25, TNFRSF9, TNFSF10, TNIP2, TOB1, TOMM5, TOMM6, TOP2A, TOPBP1, TOPORS, TOX, TPGS2, TPI1, TPM3, TPM4, TPR, TPRKB, TPT1, TPX2, TRA2B, TRAPPC1, TRAPPC2L, TRIM22, TRIM28, TRNAU1AP, TSPO, TTC39C, TTF2, TTK, TUBA1B, TUBA1C, TUBA4A, TUBB, TUFM, TWF2, TXLNA, TXN, TXN2, TXNDC17, TXNIP, TXNL1, TXNL4A, TYMP, TYMS, UBA2, UBA52, UBALD2, UBB, UBC, UBE2C, UBE2D2, UBE2I, UBE2L3, UBE2L6, UBE2M, UBE2N, UBE2R2, UBE2S, UBE2T, UBL5, UBXN4, UCHL5, UCP2, UFD1, UPP1, UQCC2, UQCR10, UQCRC1, UQCRFS1, UQCRH, UQCRQ, USP1, USP14, USP15, UTRN, VAMP5, VBP1, VCF1, VDAC1, VDAC2, VDAC3, VIM, VKORC1, VMA21, VOPP1, VPS29, VRK1, WASF2, WDR1, WDR54, WDR76, WDR83OS, WEE1, WNK1, XAF1, XBP1, XCL2, XPO1, XRCC5, XRCC6, XRN1, YBX1, YBX3, YEATS4, YIPF5, YPEL5, YWHAE, YWHAH, YWHAQ, ZBTB16, ZBTB38, ZC3H12A, ZCRB1, ZDHHC12, ZEB2, ZFAND2A, ZFAND5, ZFP36, ZFP36L2, ZFP91, ZNF267, ZNF292, ZNF706, ZNRF1, ZWINT
